Paper: PMC3290121
Source: Rummagene, which extracts columns of genes from supplementary tables. Genes are given as human symbols even where the study used another organism, and not in the table's order.

Column: EJE111015.nxml--Unnamed_0
Caption: immunoprecipitated against sera from 86 patients with lymphocytic hypophysitis and 90 healthy blood donors (**Table 1**)  Immunoreactivity specificity against lymphocytic hypophysitis candidate autoantigensAutoantigenTPITCHD8PiccoloCADPSPGSF2NSEAny 2 AutoAg
Genes (5): CADPS, CHD8, ENO2, IGSF1, TBX19
